Source: Rummagene, which extracts columns of genes from supplementary tables. Genes are given as human symbols even where the study used another organism, and not in the table's order.

Genes (6): MPL, KIT, CALR, TP53, JAK2, NPM1
Column: ijms-20-00789.nxml--Unnamed_0
Caption: neoplasm over time [18,19,20,21]. A list of frequently reported CHIP mutations is provided in **Table 1**  Examples of mutations that have been described in the context of clonal hematopoiesis of indeterminate potential (CHIP) or age-related clonal hematopoiesis (ARCH)Mutated GeneDNMT3ATET2ASXL1SF3B1GNB1SRSF2GNAS

Paper: PMC6387423
